Paper: PMC2362121
Source: Rummagene, which extracts columns of genes from supplementary tables. Genes are given as human symbols even where the study used another organism, and not in the table's order.

Column: 1471-2148-8-106.nxml--Group_of_coevolution
Caption: main functional domains, including the ATP-binding domain (going from amino acid site 1 to 2**3**)  Coevolution analysis in the heat-shock protein 90G1G2G3G4G5G6G7G8G9G10G11G12G13
Genes (7): PRB3, MSH5, C6orf47, BAG6, WHR1, GPANK1, CLIC1
